Paper: PMC5787092
Source: Rummagene, which extracts columns of genes from supplementary tables. Genes are given as human symbols even where the study used another organism, and not in the table's order.

Column: Table4.XLS-Sheet1-Unnamed_1
Caption: cell proliferation, etc. By GO-term analysis, 56 known DEGs related to cell cycle (Table **S4**)  The DEGs related to cell cycle and cell proliferation  Click here for additional data file
Genes (55): CCNDBP1, CDK19, CCNA2, CDK8, CDKAL1, IL10, DAB2IP, CDK5RAP1, KRAS, RC3H1, FAP, UHRF2, CCND1, CDK7, CDC37L1, CCNC, CDC16, CCNJ, LYN, CCNG2, CDK13, CCND3, CCND2, CCNE2, CCNI2, CDKN2AIP, ID2, CCNG1, CDC40, CDC42SE2, RRP8, TP73, PRDM1, CDC42, CCNY, CDK10, HRAS, TNFRSF13B, CDK6, CCNB3, CDC25A, CCNH, CCNB2, CDC42BPB, HPS6, CDC123, CDC73, CRLF3, CDK5RAP3, TNFRSF21, CDK2AP1, CCNK, CDC42SE1, CDKN1B, CCNT2

Column: Table1.XLS-Sheet1-The_specific_primers_for_Q-PCR_in_this_study
Caption: Primer information is listed in Table **S1**  The specific primers for Q-PCR in this study  Click here for additional data file
Genes (22): FOXO3, CCNA2, CCNG1, SMAD3, INF2, NOD1, CCNE2, CCNB2, CDK6, TLR7, CDKN1B, TLR4, IL18, MYD88, FOXO1, IL10, TGFB1, FOXO4, CCND2, CCND3, GADD45A, CCND1

Column: Table5.XLS-Sheet1-Unnamed_1
Caption: related to cell cycle (Table S4), and 130 known DEGs related to immunity (Table **S5**)  The DEGs related to immune  Click here for additional data file
Genes (121): CD79B, CCL5, ANXA1, CDC42, IL1R2, MPP1, SELP, FN1, IL10, CD8A, CD74, TRAF3, SLC11A1, SMAD3, AOAH, JAK2, ADORA2A, IL1RAP, CD28, TNFSF8, TNFSF15, RC3H1, TLR4, CD200, TXK, GHRL, CD247, PRKCZ, CD7, MYD88, CD8B, PTPN2, PDE4D, LCN8, CD164, HDAC4, TICAM1, IL22RA2, IL2RA, TNFSF13B, SMAD1, HSP90AA1, GAS6, CCL20, CCR5, TBXA2R, ITGB6, IL16, IFNLR1, STK10, CD40, TNFRSF1B, WFDC1, TYRO3, TIPE1, CEBPB, CD300A, CD93, HNRNPA0, CD40LG, CCL1, NOS2, HRAS, PTGER4, TNFSF10, CD99, GPER1, TBC1D23, TLR7, TNFSF11, MYO1G, TNFRSF21, TNFRSF18, CYBB, SOCS3, PTAFR, IL15, IL33R, NRROS, CD36, LECT2, FAS, KIT, CD3E, PRNP, ATG5, CYBA, MAPK13, CCR7, RPS6KA3, HSPD1, NFKB2, IL18R1, SASH3, LYN, LIAS, MAPKAPK2, NOD1, FEM1A, TNFRSF1A, CD109, POLB, PRDM1, TOLLIP, TSPAN2, IL4I1, TNFRSF13B, INF2, GATA3, IL10RA, CD80, PLA2G4A, IL36R, IRF8, MAPKAPK3, IL18, TNFAIP8, CD99L2, CD226, ETS2, CD5
